Paper: PMC5880262
Gene lists read by software from the paper's tables and supplementary files (Rummagene). Names were converted to human gene symbols, whatever the organism studied; row order is not kept.

Column: supp_mcs.a002444_Supplemental_Table_S4.xls-summary_tsv-Unnamed_1
Caption: Supplemental Material
Genes (36): AKAP13, ARID1B, ARL6IP1, AUTS2, CCDC7, CSNK1G1, DIXDC1, DKK3, DNAJC25-GNG10, DSCAML1, EIF3L, EIF6, ERV3-1, FAM120B, FH, HLA-A, LARGE1, MAPK8IP2, PCYT1A, PHF21A, PPP6R3, PSPC1, SEC61A2, SLC35A3, SLC38A6, SNX30, ST8SIA5, STARD9, TIA1, TNRC6C, TSPAN9, TTC23L, TTLL1, UEVLD, WDR73, ZNF528

Column: supp_mcs.a002444_Supplemental_Table_S4.xls-summary_tsv-Unnamed_2
Caption: Supplemental Material
Genes (37): APLP2, BRIX1, C11orf65, C16orf95, CCDC7, CLDN18, DHTKD1, DYNLT2B, EDEM2, FAM120B, FYN, HLA-B, KIAA1958, KRABD1, MID1, MNAT1, NARS2, PACS1, PIAS2, PLAAT4, PLEKHG1, PRRC2C, RARS2, RPS15A, SEC11A, SLC71A1, SSX7, TCP1, TM6SF1, TMEM123, TSPAN18, TTC28, UGCG, ZMYM5, ZNF117, ZNF609, ZNF880

Column: supp_mcs.a002444_Supplemental_Table_S7.xls-Recurrence2-Ensembl_Gene_ID; supp_mcs.a002444_Supplemental_Table_S7.xls-Recurrence2-Gene_Name
Caption: Supplemental Material
Genes (15): ADAMTS9, ALDH7A1, CIRSR, GON4L, KCNF1, LETM1, PPARD, ST6GALNAC6, TRMT11, TSGA10, TXNRD2, UQCRC1, VPS16, ZCCHC7, ZNF708

Column: supp_mcs.a002444_Supplemental_Table_S7.xls-Recurrence3-Ensembl_Gene_ID; supp_mcs.a002444_Supplemental_Table_S7.xls-Recurrence3-Gene_Name
Caption: Supplemental Material
Genes (10): ADAMTS9, LETM1, NAALAD2, ST6GALNAC6, TRMT11, TSGA10, TXNRD2, UQCRC1, ZCCHC7, ZNF708

Column: supp_mcs.a002444_Supplemental_Table_S7.xls-Recurrence4-Ensembl_Gene_ID
Caption: Supplemental Material
Genes (12): KREMEN2, LATS1, LETM1, PATZ1, PPWD1, RELL2, SLC39A11, ST6GALNAC6, TXNRD2, UQCRC1, ZCCHC7, ZNF708

Column: supp_mcs.a002444_Supplemental_Table_S7.xls-Recurrence4-Gene_Name
Caption: Supplemental Material
Genes (14): KREMEN2, LATS1, LETM1, PATZ1, PCDHB16, PPWD1, RDM1, RELL2, SLC39A11, ST6GALNAC6, TXNRD2, UQCRC1, ZCCHC7, ZNF708

Column: supp_mcs.a002444_Supplemental_Table_S2.tsv--gene_name
Caption: Supplemental Material
Genes (882): AADACL2, AAGAB, AARD, ABCA4, ABCC11, ABCG1, ABHD14B, ABHD17C, ABHD6, ABL1, ABR, ACAD8, ACAN, ACCS, ACSM1, ACSS1, ACVR1B, ADAMTS10, ADCY2, ADCY3, ADCY4, ADD1, ADGRA2, ADGRB1, ADGRF5, ADGRG3, ADNP2, AGFG1, AGGF1, AGPAT3, AKAP13, AKR1B15, ALDH1A2, ALDH1B1, AMH, AMMECR1, AMOTL2, AMPH, ANAPC1, ANGPT1, ANKLE2, ANKRD13B, ANKRD26, ANKRD30A, ANKRD44, ANKRD46, ANKS3, ANKZF1, ANO3, ANO7, AP4B1, APBB1IP, APOL1, APOL5, APOL6, APOLD1, AQP9, AREL1, ARHGAP32, ARHGEF1, ARHGEF10L, ARHGEF2, ARHGEF3, ARHGEF7, ARL5B, ARMH4, AS3MT, ASCL5, ASIC3, ATAD3B, ATG5, ATP2B4, ATXN3, ATXN7L1, ATXN7L3, AUTS2, BAG3, BANP, BCAR3, BCKDHB, BCORL1, BEND3, BMAL1, BMP7, BMPR2, BNIP3, BPIFA2, BPIFC, BRD10, BRDT, BRF1, BTRC, C14orf132, C16orf95, C19orf12, C19orf44, C1orf94, C5orf15, CA8, CACNA1A, CACNA1C, CACNA1E, CACNA1S, CACNB2, CACNG2, CADM2, CALM1, CALM2, CALML3, CALN1, CAMK1D, CAMK2B, CAMTA1, CANX, CAPN2, CARMIL1, CASP5, CASP7, CATSPERB, CAV2, CBX7, CCDC171, CCDC180, CCDC42, CCDC57, CCL16, CCL28, CCT2, CD82, CDC123, CDC45, CDH18, CDK13, CECR2, CEMIP, CENATAC, CEP135, CEP164, CFAP251, CFAP46, CFAP47, CFAP54, CFAP58, CGRRF1, CHD7, CHD8, CHD9, CHP1, CHRNB4, CIC, CIRSR, CITED2, CLASRP, CLEC19A, CLIC4, CLMP, CLN8, CLPTM1, CLYBL, CMTM7, CMTR1, CNFN, CNGB1, CNOT4, CNTN4, CNTNAP1, CNTNAP2, COG6, COL11A2, COL14A1, COL15A1, COL26A1, COL28A1, COL5A1, COL6A1, COL7A1, COL9A2, COPA, CORO2B, COTL1, CPA2, CPLX2, CPPED1, CPXM2, CR1, CRACR2A, CRADD, CREB3L3, CREBBP, CRLF2, CRTC1, CSNK1G1, CSPG4, CST3, CSTF2, CTDP1, CTSC, CUL2, CYLC1, CYP4F12, CYRIA, DAP3, DBN1, DCTN4, DCTN5, DENND11, DENND2A, DENND2B, DEPDC5, DHRS7B, DHX8, DIP2B, DIXDC1, DLG3, DLGAP1, DLGAP4, DLX5, DMXL2, DNAH1, DNAH10, DNAH3, DNAH7, DNAJA4, DNER, DNHD1, DNTTIP2, DOCK2, DOP1B, DORIP1, DPP8, DPYSL5, DRG2, DSCAML1, DTX4, DYNC1I1, DYNLL2, EBF3, EBF4, EDEM1, EDEM3, EIF3E, EIF4H, ELL, ELMO1, EML2, EML6, ENTPD1, ENTPD4, ENTREP2, EP300, EPHB1, EPHB4, ESAM, ESRP2, ESRRB, ESYT3, ETF1, EVC2, EVI5L, EXOC6B, FAM117A, FAM120B, FAM168A, FAM177A1, FAM9A, FANCB, FANCI, FBLN2, FBN2, FBRS, FBXL7, FBXW10, FBXW7, FBXW8, FCRL3, FCRL5, FECH, FERMT3, FGD6, FGF19, FGFR1, FHOD3, FLYWCH2, FMNL1, FN1, FNDC7, FOXK1, FOXN3, FOXN4, FRMD8, FRYL, FYRD1, GABRA2, GAGE12I, GALNT18, GALNT2, GAPDH, GAREM2, GATA2, GATD3, GBE1, GCNT4, GFRA1, GJA5, GLB1, GLDC, GLDN, GLI2, GNAL, GNG4, GNPTAB, GON4L, GORAB, GPR132, GPR176, GPR19, GPR68, GPX6, GRAP2, GRB10, GRIA4, GRIK3, GRIN3A, GRIPAP1, GRK4, GRK5, GRPEL2, GSE1, GSG1L, GSK3B, GSTA4, GTF3A, GTF3C1, GTPBP6, H1-5, HACE1, HBM, HDAC1, HDAC3, HECTD1, HGD, HIGD1C, HOXA11, HP, HP1BP3, HS1BP3, HS3ST5, HSD3B2, HSP90AA1, HSPA12A, HSPB1, HSPB9, HTR3A, IER2, IFT122, IFT43, IGF2BP3, IGHMBP2, IL4I1, IL4R, IL5RA, IL6, ILF2, INAFM1, INCENP, ING5, INO80D, INPP5A, INPP5F, IQGAP1, IQGAP3, IQSEC1, IQSEC2, ISG20, ISM1, ITGA9, ITSN1, IVD, IWS1, JADE2, KALRN, KAT6B, KCND3, KCNF1, KCNJ15, KDM3B, KDM4B, KDM5A, KDM8, KIAA1191, KIAA1217, KIAA1614, KIAA1671, KIF13A, KIF13B, KIF17, KIF5C, KLHL14, KLHL22, KLHL29, KNTC1, KREMEN2, KRT1, KRT2, KRTAP1-5, KYAT3, LAMB3, LARGE1, LARS1, LATS1, LCT, LDHA, LDLRAD3, LEMD1, LEPROTL1, LETM1, LILRA1, LIMD1, LIN9, LINGO2, LIPM, LMTK2, LOXHD1, LPA, LRIT1, LRPAP1, LRRC4C, LRRN2, LSMEM1, LTBP2, LTC4S, LTO1, LY9, LYST, MAGEC1, MAGI2, MAML2, MAN1A2, MAP3K13, MAP3K9, MAP4K2, MAP4K3, MAPK1, MAPK3, MARCHF11, MB21D2, MBNL2, MECR, MEN1, MEOX1, METTL2A, MFSD6L, MGAT5B, MIER2, MMUT, MPRIP, MRC2, MROH9, MRPL23, MRPL28, MS4A6E, MSI2, MT-ND4, MT-ND5, MTA1, MTHFD1, MTMR1, MTOR, MTPAP, MTSS1, MUC16, MUC5B, MX1, MYB, MYBPC1, MYEOV, MYH10, MYH9, MYO18B, MYO1E, MYO5B, MYOF, MYT1L, MZF1, NAALAD2, NAGK, NAGLU, NAV1, NAV2, NBEA, NBPF12, NCAPH2, NCK1, NCOA4, NCOR2, NEB, NECAB2, NEK8, NEMF, NEO1, NET1, NEU4, NF1, NF2, NFATC1, NHLH2, NHSL2, NIBAN2, NKX2-3, NPHS1, NPPC, NPRL2, NPSR1, NR5A1, NRCAM, NRK, NTM, NUDT3, NUP160, NUP210, NUP98, OLFML2A, OLFML2B, OR10A2, OR13F1, OR1L1, OR51B4, OR56A4, OR5AK2, OR5B12, OR5L2, OR7D2, OR8D1, OSBP2, OSBPL5, OTUD5, OTUD7A, PACSIN1, PACSIN2, PAEP, PAG1, PAK1, PATZ1, PBDC1, PBX3, PCDH1, PCDH15, PCDHB16, PCDHGA3, PCIF1, PDE10A, PDE1C, PDK3, PEBP4, PEX6, PGLYRP4, PHEX, PHF14, PHIP, PI4K2A, PI4KA, PIAS4, PIK3R5, PIP4K2B, PIPOX, PKN3, PLA2G5, PLD1, PLEKHB2, PLEKHG6, PLEKHH3, PLIN2, PLK5, PLOD2, PLPPR1, PLPPR5, PLSCR5, PLXDC2, PLXNA1, PLXNA2, PM20D2, PNKD, POFUT1, POGZ, POLRMT, POM121, POMC, POMT2, POTEE, POU2AF1, POU3F4, POU6F2, PPAN-P2RY11, PPARD, PPIE, PPL, PPP1R12A, PPP1R9A, PPP2R2C, PPP2R3A, PPWD1, PRDM16, PREX1, PRIM2, PRKAR1B, PRKCH, PRKCQ, PRRG1, PRSS22, PRXL2C, PSD, PSG9, PSTPIP2, PTGFRN, PTGR1, PTPN21, PTPRE, PTPRN2, PXDN, PXYLP1, PYCR1, PYGM, R3HCC1, RAB11FIP4, RAB3IP, RAB6A, RANGAP1, RASAL2, RASGRF1, RASGRP4, RASIP1, RASSF8, RBFOX1, RBFOX3, RBL1, RDH13, RELL2, REPIN1, RERE, RFTN1, RFX5, RGL1, RGPD3, RGS10, RGS9, RHOD, RIPOR2, RNF122, RNF187, RNF216, RNF220, RNF43, ROBO2, ROCK2, RORB, RPL17-C18orf32, RPN2, RPRD1A, RPS6KA2, RUSF1, RUVBL2, RYK, S100A5, S100Z, SACK1C, SCARF1, SCN10A, SCRN1, SDC1, SDK2, SEMA4D, SEMA6A, SEMG2, SENP1, SENP7, SEPTIN5, SERHL2, SETD4, SETD9, SETX, SFMBT2, SGSM1, SH2D4B, SH3KBP1, SH3PXD2B, SH3TC2, SHANK2, SHISA6, SHROOM2, SHROOM3, SIPA1L1, SIRPA, SIRPB1, SIRT5, SIX2, SLC15A1, SLC17A9, SLC1A2, SLC28A1, SLC2A3, SLC35F3, SLC39A11, SLC41A3, SLC4A1AP, SLC52A2, SLC5A12, SLC6A18, SLC7A1, SLC8B1, SLC9A1, SLC9A6, SLC9B2, SLIT2, SLIT3, SMAD3, SMARCA5, SMARCC1, SMCHD1, SMG1, SMIM17, SMOC2, SNCB, SND1, SNX1, SNX29, SNX30, SNX8, SORCS2, SORD, SPARC, SPECC1, SPEG, SPIC, SPIDR, SPON1, SPRY3, SRBD1, SRSF7, SSRP1, SSX7, STARD8, STK32B, STOX1, SUN2, SUV39H1, SVEP1, SVOP, SWAP70, SYCP2L, SYK, SYN3, SYNE1, SYT15, SYT7, TAC4, TAGAP, TASOR, TBL1X, TCAP, TCEANC, TCF7L1, TDRD10, TDRKH, TENT2, TEX44, THADA, THOC2, THSD4, TIAM2, TIGD3, TIMP2, TKT, TLN2, TLR9, TMEM123, TMEM131, TMEM131L, TMEM132C, TMEM150C, TMEM182, TMEM192, TMEM45B, TMEM51, TNFSF8, TNIK, TNKS, TNRC18, TNS1, TOP3B, TOX, TP53, TPO, TPRKB, TRAF3, TRAPPC9, TRIB1, TRIM64B, TRMT11, TROAP, TRPM1, TRPV4, TSPAN32, TSR2, TTBK1, TTC39C, TTLL5, TTN, TTYH1, TUBB4B, TULP4, TUSC3, TVP23C, TWIST2, TWSG1, TXNDC5, TXNRD1, TXNRD2, TYK2, UBE2L3, UBE2QL1, UBFD1, UBXN8, ULK4, UMPS, UNC13C, UNC13D, UNCX, UNKL, UQCRC1, USP40, USP48, UTRN, UTS2R, VAT1, VBP1, VCL, VPS13B, VPS16, VWA3B, WBP1L, WDFY4, WDR49, WDR81, WDR86, WFS1, XIRP2, XPNPEP3, XPO1, XYLB, XYLT1, ZBED6, ZBTB6, ZBTB7A, ZC3H12C, ZC3HAV1L, ZCCHC14, ZFAND1, ZFHX3, ZMAT3, ZNF148, ZNF185, ZNF275, ZNF346, ZNF365, ZNF391, ZNF418, ZNF423, ZNF430, ZNF445, ZNF479, ZNF563, ZNF564, ZNF608, ZNF699, ZNF704, ZNF707, ZNF729, ZNF780A, ZNF783, ZNF792, ZNRF3, ZSCAN5B

Column: MCS002444Mil.nxml--Gene
Caption: contained only one overtly cancer-related gene mutation, an expressed frameshift insertion in MEN1 (K237fs) (**Table 2**)  Functions and cancer-relatedness of mutated genesMEN1GON4LHDAC3SETD9BANPSUV39H1FAM208APOU3F4PATZ1KAT6BKREMEN2DEPDC5NET1SPRY3VBP1ARHGAP32OTUD5KLHL21NF2LATS1MAP4K3TRAF3LETM1TXNRD2HSD3B2GLB1MT-ND4SYNE1GPR124CACNG2SH3TC2SLC39A11TRPM1
Genes (33): ADGRA2, ARHGAP32, BANP, CACNG2, DEPDC5, GLB1, GON4L, HDAC3, HSD3B2, KAT6B, KLHL21, KREMEN2, LATS1, LETM1, MAP4K3, MEN1, MT-ND4, NET1, NF2, OTUD5, PATZ1, POU3F4, SETD9, SH3TC2, SLC39A11, SPRY3, SUV39H1, SYNE1, TASOR, TRAF3, TRPM1, TXNRD2, VBP1
